Paper: PMC11461730 (part 1 of 3)
Source: Rummagene, which extracts columns of genes from supplementary tables. Genes are given as human symbols even where the study used another organism, and not in the table's order.

Column: 18_2024_5457_MOESM7_ESM.xlsx-Table_S2-Unnamed_6
Genes (2375): CD48 DDIAS TFAP2C UBE2Q1 NDC80 BCAS3 SCARB1 NCOA3 DEK INPP4A H1-2 CHP1 UBE2S CLIC1 WSB2 DDX6 CALD1 UBE2G2 DSTN USP6NL PPP1R7 CD9 ADSL SLMAP LMO7 APOA1 APRT ZDHHC7 IMP4 TSKU PLS3 SPTBN1 SCARB2 EEF1B2 TFAP2A NDUFA3 CHI3L2 MAPK4 SFPQ VPS29 HIBADH MYCBP2 STARD3NL LAP3 ITPRID2 RANBP1 PPIL1 SLC6A8 CD46 PMM1 VCAN SLC35F6 PHLDA1 SDHD CAMLG TMA16 FUOM GTPBP10 PACSIN2 ARFGAP3 UPF2 POLR3F CCL26 PPIG KMT2C RADX ANP32E DNAH11 CENPX APIP KITLG PTGR1 S100A13 SH3BGRL2 ASNS CYP17A1 POLA1 AGPAT2 SLX9 SEC61B SMC1A ARID3A DSG3 GTF2H5 SEC63 ENTPD4 BRCA1 ARHGDIB STAR FLT3 SMARCE1 S100A10 ATP5MC1 PSMC2 P4HA1 PIM3 DONSON LITAF PRXL2B CNOT2 KRTCAP3 GAPDH TYW3 CNP PPP2CB ECPAS MTDH TM9SF3 CDK2AP2 RPLP2 ACYP1 DDX39B DYNC2I2 DPPA3 RACK1 TMOD3 RBBP4 NDUFB1 SOAT1 MYDGF NDUFB9 LGALS1 TMED10 SLK UAP1 DNASE2 TUBB2A FKBP4 SIRT1 PARP1 BEX2 MKLN1 AS3MT LIG3 RAB27A PSMC3 TXNDC5 TGIF1 CAP1 GGT5 EHD4 SLC35G1 ACAT2 NNAT LGALS3BP B2M NDUFA1 SINHCAF RBM8A ATP6V1F EIF1B HOOK1 TTC9C PNP POLR3K CGA H3-3B CALM2 SLC11A2 SNRPE GLUD1 TMEM98 AKAP12 PCNX4 RNF13 HYLS1 ERRFI1 KDELR2 MRPS31 UBL5 FADS2 CTSC UTP11 STARD10 B4GALT5 EIF5B TFRC CYP51A1 ORC6 GSTA3 SMIM24 OARD1 SALL2 RPL7L1 NANOG BTF3 ATP6V1G1 KIF5B ADAMTS1 RRP15 NUP62 POLR1F BNIP3L TM9SF2 MTUS1 TMEM243 ADH5 MIGA1 BSG STX7 PARVA TMEM9B PPM1K CCDC68 MIEN1 RPSA GPD2 ZBTB9 GINS1 CHCHD2 RNF187 CENPV ZNHIT1 RBP4 TNRC6A ARIH2 TMCO1 CACYBP IGFBP3 AK6 DCPS MT3 STAT3 RTN3 CTHRC1 LRPAP1 LOXL2 SELENOP LSM8 SCIN MYH10 MRPL15 LDHB TUT7 RALBP1 A2M MAP2K1 LYN SFT2D1 CSTB WDR45 HIGD2A SKIL RPL12 ARAF SLCO4C1 MOSPD1 BAG2 ACSF2 ETHE1 SAMHD1 CD38 RAMP2 IFITM1 PDGFRA SCD5 CDC42 PLAAT1 ZNHIT3 DNAJC13 NAA20 NASP DNAJC15 RALY PLSCR4 SUPT5H GUCA2A PKIA GPX8 DNAJB1 ID3 MSMO1 TXNDC16 CRABP2 MTHFD2 STK17A ZCRB1 METTL13 USP44 CENPI TRA2B ALDH18A1 TMEM14C HSP90B1 GSPT1 NDE1 EBP FCGR2B AEBP2 COXFA4 CYB5R4 PPP3R1 NUCLEOLIN TPD52 GPX1 DSG2 UQCRQ ATP5PO SF3B6 BEX5 IL6R MSH6 RPL32 DDX5 FLNB RTRAF PRSS8 NAE1 SMARCA2 NOP10 SNAPC1 TRPV5 MIS18A MATR3 ATG5 STMN2 FASN SNRPG ARRDC3 MGST3 ATP6AP1 ERGIC3 ISYNA1 RNH1 PHGDH PLA2G15 NGEF CBX1 SEC24D GTSF1 SELENOT NDUFA7 SWAP70 CNRIP1 DHRS7 PVALB EEF1G RPL27A SS18 TMBIM6 HMGCS1 LIMA1 RPIA ADAM10 SACK1D TAF11 CA4 CALR CCT7 KIF5C YWHAZ MYC NUDT4 FKBP10 UBB MACROH2A1 ELF3 GET4 VMP1 TXNDC12 ZNF382 BRD8 PPP2R2A CRABP1 PLA2G12A CYC1 GRP SNX3 GSN SPINT2 BAD CCT4 H1-4 DHX9 ALDH2 KRT19 SNRPD2 COA3 EXOSC4 SUGT1 SLC30A5 STAT1 SCD TMEM147 QSER1 ALDH1L2 SYNGR1 G3BP2 KLF4 NDUFB7 TBX3 IL13RA1 FAT1 UROD PIN4 DRAM1 PPP1CC GRHPR NDUFA6 EIF3G SUMO2 GSR RPS27L SLPI CNIH4 PIAS2 MRPL22 CLDN6 TRIML2 LSM5 DTYMK PTRHD1 VPS26A AKR1A1 DNMT3B TMSB10 NDUFC1 CRIPT RBPJ ARL14EPL PFDN2 MFSD2A SLC38A6 RRAGD SNRPC NDUFS3 SRPK1 HERPUD1 COMT SLC39A10 NID1 NREP PCED1B SERINC1 HNF1B ORC1 KLF6 MRPL39 RHOA TMED4 PEDS1 ATP5MK RPL36A PPME1 ABCC2 CAPZA2 TSC22D2 DEGS1 CDIP1 HNRNPK CLDN10 PLPBP MPV17L2 FN1 TPM2 ACO2 CFL2 CD2AP COL15A1 RPS4X PDXK FCF1 CNN3 GATA2 HSP90AA1 SOD1 ZGRF1 METRNL SPIN1 LRRC59 GJB5 FRG1 AK3 PC NOSTRIN VAMP5 APOE SF3B1 NET1 RUVBL1 CAAP1 MGST1 DNAJC19 GOLGB1 FILIP1L RPL18A GAB1 RPS10 STRBP MYCBP CHRAC1 GRPEL1 PHF5A EID1 ATP1B3 PRDX2 NCLN PHC1 PSMB10 SERP1 B4GALT1 FGF17 POLR2A PCBP4 GATA4 KLF10 MCOLN2 TFPI2 KDELR1 ADD1 POLR2L RNF10 RIOK3 NME2 RARG TCP1 ELOC SLC39A2 CPT1A PLS1 MYBL2 RAB15 RPL37 ARL6IP4 CS RPS21 BRD4 BIN2 ORMDL1 SMDT1 PXMP2 UBE2V2 RPA3 SPAG9 RNASEH2A DLD PDCD4 RAB5IF HSPA1A TSPAN5 AP3D1 ADD3 PRM1 TOMM70 RAMAC QPRT SLC1A3 SLC2A3 FAAP24 ASPSCR1 GSTT1 TMEM256 FZD3 FRMD4A ANXA2 CZIB CLCN2 BLOC1S2 RSPH1 SLC10A1 TOMM22 ATXN3 GBP4 PROS1 ME1 CIRBP TMEM125 SOX17 TSPAN6 LCOR PTCH1 RHOC SEC11A UGDH NGDN CST3 MAPRE2 TUFT1 UQCR11 LGALS4 DCK NFE2L2 ELF2 DNAJB11 RABEP1 ANO6 NUS1 CDV3 BDP1 GSTM1 UBL4A MSANTD4 MAP7D3 ARHGDIA BOLA3 FDFT1 SLC3A2 GLIPR2 GOT1 TAF1D LSM2 IGFBP2 TMEM165 SLC35A3 EZR ATP1B1 USP8 RASSF8 PRRX2 TAF10 ACSL6 GGCX PALM2AKAP2 MRPS15 MT1A PLEKHF2 MYO10 NRAS NANOS3 DCAF13 TALDO1 SLC35B1 PTPN18 GRHL1 MCM6 RND3 SEPTIN7 MTRF1L RPL3 MTHFS CNBP SGPP1 CAPRIN1 CPEB4 PSMA5 DOT1L SNX2 CALM1 SLC29A2 MTRES1 CDCA7L PLAU FABP5 FDPS ADIPOR2 P4HA2 UQCRFS1 TRAM1 MMD ZAP70 MGAT4A CAMSAP3 TMA7 DUSP1 PABPN1 DNAJC3 EIF3H FADS3 SF3B4 EPAS1 SLC7A3 GJA1 CHCHD1 ZMYND8 APOC2 PHLDB2 PAPOLA MED29 HEBP1 RHEBL1 SRSF5 FOLR3 G3BP1 MRPL1 ZIM3 UTP20 BRD2 PLIN3 SCPEP1 MAPK14 CPNE3 PSMA4 SHTN1 ZIC2 AURKC FXYD6 NME7 ANO9 RPS15A SYNJ2BP IHH ESRRB PRPF4 IDI1 LCK IER3IP1 ZNF326 VAT1 TUBB4B AKR1B1 CYCS LMO1 SLC20A1 LPO PRPS1 SMG8 DCDC2 ITGB5 EPS15 LAPTM4B TMBIM1 ITM2C USP14 PCBD1 SERF1A APOBEC3H ESD PRELID3B YWHAB RPL10 CETN3 PSMB4 ATP6V1H F11R ATP1A1 FAM133B MT-ATP8 F3 MYADM RAB11A APLP2 QDPR FAM162A PSMG2 GTF2H1 COL4A2 GPI DNAJC9 KIF15 TARDBP SERPINH1 SNRPB SLC39A14 IFITM5 CALML5 UBXN7 RPL6 KNSTRN EBNA1BP2 MT-ND1 INO80D CTSB BDH2 P3H1 SNX4 RALGPS2 SLC35B2 CRYZ ACTG1 UBE2E3 ID1 NSDHL BRWD1 PALLD ERH RPS17 IGSF3 GNG5 ILF2 RLF JAK1 IER3 CIAPIN1 STEEP1 ACACB ECT2 TERF1 MYO1C EI24 DUSP11 EXO5 RPS14 HSPB1 SELENOS SSR1 NAGA EMILIN2 OSTF1 RAB3IL1 HGS DKK1 ARRDC1 B3GNT2 TPT1 RPS4Y1 ATP11C ARHGAP18 HIPK3 KGD4 LBR P3H4 FOSB ACTR3 ATP6V1C1 CDKN2D TGS1 PRPS2 SDHB XRN2 PCCA ELOVL7 RBM48 SIGIRR NDUFB6 AHCY IDH1 ROCK1 LIG1 NDUFA10 PLEKHA1 SLC9A3 IL18 NSD1 ATP6V0D2 PPP2R1B RIF1 MDK NUP54 CALB1 NME6 ISCA2 TPM4 CCNB1 ANXA5 IPO7 SRBD1 UPP1 GPCPD1 JUP ROCK2 PSMG4 IQGAP2 DPCD SIRAL1 NSRP1 ATP6V1D COX7A1 NUDC MED27 TCAF2 TOB1 THAP5 PABPC4 SEC61G CEP350 CDH3 C1QBP PRKRIP1 LGALS3 PLEKHA4 ZNF644 EIF1AX SLX1A ZCCHC8 IFT81 KLHDC2 CCDC59 CAPNS1 IFITM3 PTGS2 NHERF1 ELOA CARHSP1 GALM HERC5 INPP5F EEF1A1 SHMT2 LRP2 GOT2 FAM241B PAIP2 TAGLN2 EPS8L1 CD81 HMGN5 FNDC3B CRYBG2 NDUFB10 ASAP1 EDF1 NEDD9 OXT SLC31A1 HACD2 LIN7C COPS3 NDRG1 BCAS4 PXDN ZNF570 RPL14 NF2 MEA1 SCAND1 RBM4 RIN2 CLTRN SSR4 DUT SERINC2 FNDC3A SMNDC1 RABAC1 IGSF5 RABGGTB AMDHD2 STOML2 MYL12A TET1 FTH1 SMC3 RAD23B UQCRH DYNC2I1 PPP2CA CSRP2 RAB13 CADM1 SAT1 PDZD11 PPP1R14A NDUFS4 SEL1L GIPC2 GK TMSB4X NCOA1 NMT1 NUCB2 RPS3A TPRG1 RENBP ERICH2 PTP4A2 UQCR10 NEFL PAFAH1B1 TBC1D4 LSM6 PSME3IP1 NDUFA5 ZFAND2A SORD ZNF215 STAG2 TNFRSF11B STK38 SUPT6H ANKRD49 NDFIP2 ADAMTS9 HLTF CDC40 JARID2 PNISR FIS1 ATP5ME SLC13A4 PICALM CRYGB ABHD14B RBIS MCM7 LTA4H GTSE1 LAPTM4A SGPL1 PCSK1N MPPE1 CD24 NCAPG SLC44A4 POLR2J CAPG LAMP1 GLRX DEGS2 AGFG1 SYNE2 RPS15 SNX24 AP1B1 HADH PSMB1 SEM1 GNG11 CCND2 PNN GADD45GIP1 DDX3X BLMH ACOX1 AZIN1 PSMD8 WASL CBX5 ZDHHC9 MRPL33 MT-ND4L WDR47 MYL4 PIP4K2A ALDOC EXPH5 GCNT1 TMED9 CHGA PRSS35 ARPC4 TAOK3 ZFP42 PYGL KCTD11 AGPAT5 PDCD10 KIF2C COIL EIF2S1 AMOT ATP6V1A PSMA1 SCAF11 ACO1 HUS1 ATP5MC2 FAM167B PTBP1 SEC24A CEBPD SNRPA1 KIF21A TMEM70 ATP5PF ACOT8 RPS7 ARPC1A LRRFIP1 POLB BCAP31 MAP1LC3B KRT7 VEGFA PINLYP MT-CYB IVNS1ABP DGKA UBE2G1 MYSM1 ARMC1 SNW1 NDUFB2 RAN MYO3B TMEM37 RPS23 STMN1 MBOAT7 ANXA1 COPS4 SLC5A6 COTL1 RPL38 OSBPL9 TINAG NPM1 CASP6 CDK5RAP2 MCFD2 PSMA2 PDZK1 PPFIA1 PPIL3 SKAP1 BAIAP2 MPZL2 UMPS PLOD2 SLC35D2 HNRNPH3 CAMKV POLR2E COMMD6 NDUFB4 FEZ1 RPS13 MGARP NDUFAF2 MYL6B CHCHD7 PKP2 SLC2A8 HSD17B1 POLR2I PSMD2 FBL HCCS PSME2 GDI2 CYB5R3 FXYD4 ALDH7A1 OAZ1 LAMC1 IK SQSTM1 ANXA8L1 GMPPA BRCA2 FXYD5 TMF1 DYNC1LI1 SCCPDH TMED2 CCDC47 CITED1 IVD IFT27 ZFP36 MRPL27 TMCC3 GGCT RPL30 MARCHF3 GTF2I SPCS3 BAMBI SEC61A1 SLC25A5 FADS1 UQCC5 SEC31A GPC4 SRI EIF3I ALYREF STT3B ADAMTSL5 MAGOH WARS1 MEF2A TGM1 FETUB RPL8 SYCP3 RAB7A SLC29A1 MRPL9 SNRNP200 HMGN1 OCIAD1 DTL NCBP2 BLVRB ANLN VAMP8 CLSPN CTSL ATP5MG ARF4 RREB1 HDGFL3 ZYX ZCCHC17 PTGES ARMCX2 KLB UBA2 LY6E HSD17B11 TIMM8A ABHD17C DLAT NAA15 PRDX4 SLC39A5 FNBP4 EIF3M TMX1 CILK1 SPART SLC25A6 COX7B2 USO1 PSME1 COBLL1 VCP SPRYD7 DAB2 MORC3 PTPN6 PRKAR1A RPP25L MYO6 SPP1 API5 SEPTIN11 GLRX3 IFI30 PFDN5 WLS PQBP1 NAV2 PLLP MESP1 UBE2L3 RCN1 LIN28B PUF60 RAB11B ATP5MF ZDHHC3 UBE2D3 SERPINE2 NFYB MAGED1 ENTPD1 HELLS PSMA6 TIMM23 ARHGAP15 PSAP CDH13 HYOU1 ZMYM1 HDDC2 EIF1 TNFRSF12A SNRPD3 PYCR3 BTK ABCG2 SRSF2 PMPCB XTBD1 RPLP0 SLC39A4 GSTM3 TUBB6 SH3BP4 PFDN6 CCDC86 NUTF2 COX20 IL6 TMEM88 SAE1 TMEM11 PAGE4 PGPEP1L ARPC5 MT-ND2 SSBP1 HNRNPA2B1 CFAP298 NACA COA6 GCNT3 EPCAM HBEGF SSR2 MRPL48 RFC1 AKIRIN1 ZNF569 DBI TMEM120A KIF2A CAMSAP1 MYOM1 ITGB3 DNASE1L3 THEM4 COX7A2L ESCO1 CMC2 MLH1 GNPTAB GHITM ELF1 JPT1 FUNDC1 SFRP1 PRAP1 CTNNB1 FAU METTL27 H2BC15 PRDX3 ENOPH1 USP45 UHRF1 COL18A1 AHCYL2 ALAD UQCC2 PPIA ALDH6A1 MORN3 GPANK1 TNNI3 EAPP MPP1 CBLL1 TEX12 TP53INP1 BEX3 SNAP25 GNPDA1 ATP6V0A4 IRX3 SEC14L1 RPL28 SETD5 RPS24 SUB1 AGPAT3 DZIP1 MT-ND3 CHD7 PFKL GADD45A PUS7 AP2B1 RNASE1 MYL12B UBAP2 PSMA3 SFN ENPEP PTMA KDELR3 SYNGR2 CNOT1 CLN3 TUBG1 KTN1 MRPS33 MLF2 KAT7 TRMT10C UQCRB PTPRF G6PC3 TAPBP PPIB EXOSC7 DENR FOXA2 RPS27 RNF145 SOD2 EGR1 AK4 TDRD1 CPPED1 PRC1 ATP6V0E1 COX17 SMPD1 GCH1 TPM3 DNAJC7 MRPL50 ACTR2 SH3GLB1 MME NIPSNAP2 ZFAND5 RAP1A ENY2 MOSPD3 TCEAL8 NDUFAB1 ITGA6 DCP2 UNC5B RBM34 SLC39A8 SLC43A2 KIF4A MTA3 ETV5 SYF2 ATP6V1C2 CDK2AP1 ATP5F1E SRSF10 UGT1A6 MYO1D H2AC18 WDR45B MCOLN1 PPIP5K2 HGH1 S100A5 EIF4A1 PXK RPL4 CTH VIM BBLN BCL10 HDAC1 TMEM50A ATP2B1 NDUFB11 NDUFC2 EHD1 FGFR1 ACTB TMEM214 HDLBP PRPSAP1 PITX2 UBC PPP4C FKBP3 MRPS35 TSTD1 SMPDL3A SMS ACTG2 N4BP2L2 ZMAT5 TPI1 SARS1 CDH2 RHEB FSTL1 TKTL1 SNX10 TACC3 FAM32A GLUL COX7A2 PCBP2 TTF2 FNTA PKIB DOCK9 H2AZ2 CALM3 BUD31 BRI3BP SMCO4 CCNT2 RMDN1 GEMIN7 FMO5 PFKP AP1S2 PODXL AIF1L RPL7A ANAPC16 JUND ATP6V0B SCAMP4 DUSP14 MSH3 MRPS25 RPL17 ANP32A MSH2 FXR1 ARL6IP5 IFT20 NDUFA12 FAM177A1 ARG2 SNX17 MRPS14 EEF1D SLC16A9 SNRPN CCNG1 RPL21 MARVELD2 TMEM59 VKORC1 MAF1 SCNM1 PTTG1IP LASP1 CSKMT SLC1A5 SPRING1 RPS12 ITGB1 RAB25 TUBA1A PTPRC PGP HSPH1 DCPH1 SUCLA2 MRPL34 ASXL2 CTSH PTGIS TAF9 KIFBP PBK YEATS4 MARCKSL1 SHISA2 SMIM13 S100A11 HSD3B1 CCPG1 MICALL2 ANAPC5 SEPTIN3 ISCA1 MT-ATP6 GLRX2 MCUB RAB14 FXYD1 RAD54B CCDC167 ALDOA CDH26 RAC1 RTF1 TRAFD1 RBM47 RPS18 SHISA5 COPG1 SDE2 NAP1L4 KIF23 SIPA1L1 MVB12A CARD19 UGCG BTRC CRIPTO PSMC4 RSRC2 UTP6 ACAT1 NOL7 WBP2 RARS1 VBP1 UCHL5 COA5 REEP5 THOC3 SRSF7 CAT SKP1 BZW2 PAFAH1B3 XPO1 EVI2B PRMT1 HNRNPH1 TAF15 CLIP1 LSM4 ANAPC10 IDH3A DNAJB6 RPS25 KDR PITHD1 FABP7 SOX15 PIGU SUZ12 COX16 IL6ST HDGF FBLIM1 FAM120A MYZAP TSPAN13 SCAMP3 JUN CHEK2 RCN3 EIF4A2 CCN1 GABARAP CLDN4 SPIC DSP ACY1 NARS1 ITGA5 COX7B RPL19 FHL2 TFDP2 FAM107B PDIA6 DDX24 SLC1A1 ACBD3 DDIT4L MRFAP1L1 TIMCC GLIPR1 PTGR2 CCDC126 TMEM86A MKKS ADAM9 KRT8 CRCP ZNF512 DPYS SEMA4D SERPINF2 TMEM139 ABHD11 CENPS BCAM RAB7B IL18BP COX6A1 ATP5F1C SH3YL1 CD151 COX5B PDAP1 RPS8 CDC25C PON2 CYP2S1 SPDYC GNMT COX4I1 CORO1C FOLR1 SCP2 TYMS BMP2 AGTRAP KRTCAP2 BCKDHB CRELD2 ERAS LAMB1 HSD17B10 CTSZ CCDC70 CST6 SEPTIN9 GOLGA4 CD74 TMEM170A SERF2 AFDN PCGF1 SLC7A8 GCA MTSS1 CHD1L COX5A MYEF2 CD59 TRPM7 ERG28 TP53 DCTN6 ZSWIM7 ARL1 PIK3C2A LMAN1 SMIM26 LAMTOR5 PITPNB MACROH2A2 PDCD11 SPON1 DPF2 MDH1 LIX1 PHAX SMU1 FURIN RHOV HINT2 TOMM20 RPL39 ADK POMP TUBB PDIA4 OSTM1 TUBA4A B4GALT3 DHFR FGFR4 ELOVL6 CYB5B ARFGEF2 CLTA COL11A1 MGME1 WWC3 RPL22 PDHX MBTPS1 KDM4A ZFP36L1 NDUFV3 DDX52 TES UBE2D2 SEC11C MAPK8 APELA SRSF1 SLC66A1 ZNF350 HSP90AB1 BCO2 VAPA SLC34A2 GPX4 RHPN2 PRDX5 OTX2 FKBP5 HNRNPD MIA3 GALNT1 GPAT3 AKTIP LARP1 ZNF614 ATP6AP2 HEBP2 DPEP1 TNFRSF21 SSU72 PCNA HNRNPA1 XRCC5 IGF2R MRPS5 P4HB MYL7 PIGC RND2 HINT1 DCTPP1 EFR3A NFE2L3 DNAJC1 NAP1L1 MOGAT1 B3GAT3 CDC16 AFAP1L2 NID2 SACK1B COX14 ACLY LRRC8A ACSL3 CHURC1 CBY1 ZNF394 PMP22 RPL11 TCF7L2 MT2A TMEM106C ASCL2 BASP1 RRAGC SQLE LSM7 ADAMTS3 RSL24D1 SURF4 FOS DDIT3 UQCRC2 CLTC EXOSC8 GCAT TMEM150A RAB34 DBNL NAA38 VTA1 MPG TMUB1 IMPA1 EIF3K CCP110 NPAS2 PRDX1 PPFIBP2 RPS27A CBX3 COL4A1 PWWP2A CDC42EP2 ATP6V1E1 PGAM1 ALPL KRT5 ANO5 MAP1B WNT6 PLOD1 MED4 GPD1L NUP93 RPS26 WTIP TAX1BP1 SERPINA5 GM2A MKI67 TMEM50B RPF1 RBM17 UBA52 HK1 TCEA1 APEX1 CDH1 PSIP1 SNRPB2 MYLIP MAT2B SMARCA5 ERBIN KLHL24 TDRKH U2AF1L4 SSB HBP1 WNT11 ZCWPW1 TSPAN3 NBR1 NDUFV2 NEDD4L PYURF TIPRL TOP2A ARPC2 LIPA RSPO3 AP2S1 BAZ1A UBE2K CDCA7 EEA1 AMIGO2 OPTN ID2 RPP30 BRIX1 IFI27L2 GJB3 TNIP1 RBM23 LAMA1 CLINT1 JMJD1C ORC2 GOSR1 MRPL13 ZNF706 NONO IDE NRM MS4A8 PET117 PRSS12 CHCHD10 HNRNPDL ATP5PB CHEK1 MAPRE1 EMG1 SUMO3 MICOS13 ARF5 CYBA S100A14 EFHD2 ATP6V1B2 CACHD1 AUP1 SMIM11 SBDS GARS1 CCDC127 ASRGL1 DGUOK BCAS2 SET CNDP2 ACAA2 CUEDC2 AURKAIP1 ERCC6L SH3BGRL CMTM6 GTPBP4 APOC4 PIGN RPN1 LMNA SEPTIN6 ACTA2 DDX42 NDUFAF3 LMBRD1 SCN2A ITPKB LUC7L3 ANP32B SNRNP25 SLU7 MRPL47 POLR2G ITM2B NT5C IDH3B CHD9 SRM ACSS2 ANO10 FTL TOMM6 MED17 CKMT1A EMC2 MRPL12 PRSS23 TFPI DERL1 PGK1 CLIC4 CD47 GKAP1 USP48 LRRC1 CENPW PHF6 RPL35A DNAJC25 COMTD1 PKM RRBP1 MTTP MGST2 TUBA1C MRPL21 POLR2K CCT2 CD8B COLGALT1 ILF3 CXADR GABARAPL2 EIF5A ZNHIT6 FERMT2 LDHA RBMX OGT SNX8 ZNF462 NUCB1 STX12 GTF2A1L CORO2A S100A16 ECHS1 BMP4 IDH2 ABCC5 ATP6V0D1 KMT2A WDR82 PPM1G CETN2 ATP5F1D ACTN4 NRBP1 DDX1 MRPS24 LDLR CLPTM1L PRXL2A PRKCG PEBP1 COMMD1 GCSH LEPROTL1 GALNT3 POU5F1 HAMP RPS6 NAA30 ACOT7 UBE2B RPL26L1 MRPS18C TRPT1 RPL18 HMGB1 RUFY3 SLC41A2 CRYL1 STOM RBPMS2 GINS2 PDE6C SUCO SLC16A1 TMEM135 CTSD DDX19A DPPA2 DPYSL2 M6PR ANKRD12 ECI2 ERICH5 ATG4D CD99 LACTB2 RCN2 RPS6KB1 F2 S100A3 POLR1H SNX18 PDCD6 LARP7 TIMM13 RPL10A TIMM44 MRPL17 SENP6 RPL23A SHOC2 RMI2 ARL14EP ENAH NOP56 AK7 RSRC1 PLEKHB2 KDM2A SPTSSA CD63 BARD1 RPS2 TOMM7 UBE2E1 ETNPPL SAP18 CCND1 DDX46 SLC7A4 MLLT10 RPL23 CEP55 STEAP3 ENO1 SLCO5A1 HDAC2 NME4 ODAD3 TXN PJA2 AQP3 MLLT11 NDUFA8 RABGEF1 HMBOX1 RAB1A HGFAC PERP SCEL SLC12A6 AKAP7 EMC8 CCNL1 MRPS23 ATP6V1G3 LIMK2 NT5C3B CTNND1 COX8A MAGI3 TEX2 ACSL4 RPL26 ATP2A2 ATF3 COPS9 PIMREG ZBED5 NDUFA13 CRIP1 STK4 ATP5MJ KIAA1143 BMPR2 SDF2L1 MRS2 LRRC66 SPARC CEP170B APOBEC1 DDT GABPA YES1 UTP23 HIBCH GUF1 ATP5PD CCDC124 GCC2 CMTM8 H2BC11 RPN2 MYO1B POLR2C OTC CLU PREP TXN2 DNAJB9 DNAJC5 LIMS1 UBFD1 LUC7L KIAA1191 TUFM DLGAP5 ZNF280B APOA2 CNOT10 ANKH RNF181 SNRPD1 TLN2 EIF3B LYPLA2 GPM6A ATXN7L3B PCF11 NANS JAM2 ORM1 ATXN10 COPS5 MIX23 HMOX2 HAND1 ST6GALNAC1 MBIP FABP3 PDPN HNRNPU FCGR2A GPRC5C ARF1 RIMKLB SIKE1 H3-3A PTPRZ1 PSMA7 MESD GATA3 EIF4A3 ATP23 TNNC1 PFKFB4 ETF1 ARL3 YPEL5 INHA CCDC28A RPS9 OSBPL1A TMEM164 DSE H2AZ1 GLA CTNS NES CD320 CHMP3 ARL4D HMGB2 CPSF2 EML4 EDEM2 SENP2 NUFIP2 ERLIN1 CA14 PGD MCM5 SLC2A1 TUBA1B TENT2 IMPDH2 GNG2 MOV10 SDHC PALS1 PLIN2 PPIF SLC7A7 ZNRF1 OSGEP NEU1 CHST1 SGMS1 RPL34 RNF168 CCDC186 EIF4G1 GMNN ABRACL NUPR2 ELMO1 H2AJ TACC2 RPL35 GMPS RALA DHRS11 ELOB EIF3E VSNL1 VDAC1 CTSV VDAC2 U2SURP AK2 HELB AGRN TSPAN2 MMP2 GABRA4 NDUFA2 NOP16 IGF2BP3 CFAP36 HNRNPAB TBX6 SLC61A1 IGFBP4 HKDC1 DPPA4 CNKSR2 APOO HIF1A PRKD2 PSMB3 CCN2 H2AC12 TTF1 AHNAK PSMB5 LRRC3 ZNF286A PAICS RNASEK DNMT3A CENPC ESCO2 MRPL2 TKT CITED2 MT1E YWHAQ FLRT3 MAD2L2 SUPT16H SDAD1 FAM234B PNRC1 CDC42SE2 MYL9 BBX CENPE TOMM34 ANAPC11 GSTA1 RBBP7 RPL37A CCNI DCBLD1 UCHL1 MANBA FST ABHD12 GGTA1 ZC3H10 GNB1 HMGB3 S100A2 PID1 FBLN2 RBM7 CAPN2 MTHFD1L OAT TP53BP1 DERL2 TEAD2 SLC44A2 ABRAXAS2 CIRSR RRAD TMEM59L CDYL RPL36 JAKMIP2 PRKACB KRT18 ODC1 TRMT44 VSIG10L TNFRSF10D PTN PANK3 TCF7L1 PRDX6 RPL27 CKS2 FRS2 POLR2H TEFM LAMP2 TSR2 CKB SNRPF SNX9 USP9X SNX1 SLF2 SNX27 PABPC1 ADIPOR1 PTGES3 TRIM13 KIT WDR1 SMN2 SSR3 SPNS1

Column: 18_2024_5457_MOESM7_ESM.xlsx-Table_S2-Unnamed_7
Genes (2009): TTF1 FBLN2 BAG2 NDUFA13 BIN2 NDUFA10 ATP6V1E1 TUBB2A RPL37 MRPL9 RANBP1 PSAP BAIAP2 CAPNS1 NGDN KIF2A MCM5 TNIP1 ATP6V1G1 MS4A8 MRPS31 PIGN CDIP1 MED29 TMED10 SLC43A2 RALY GJA1 NUS1 DEK EGR1 CBX5 FOS MRPL48 AIF1L PSMC2 ACSL4 HMGB2 TEX2 NANS PSMB10 GOLGA4 H1-2 PMM1 DYNC1LI1 CCDC127 PVALB BAZ1A ENO1 RNF10 LMO1 VPS29 PRPF4 GET4 RAB14 HNRNPH1 AEBP2 ZNF512 SPDYC ALYREF PDCD11 PDIA4 HGFAC UBE2G2 TMF1 APRT EPAS1 DNAJC7 PRELID3B BTRC MIGA1 SLC20A1 OCIAD1 ABHD14B BLVRB GJB3 ATP6V1B2 MAD2L2 PICALM TGIF1 USP14 CPNE3 PCNA AKIRIN1 MCOLN1 PDPN VAMP8 MAPK4 GPCPD1 ADAMTS9 SEMA4D ABCG2 TOMM22 UHRF1 EPS15 SIRAL1 F3 LYPLA2 APLP2 ZDHHC7 ID2 CCP110 UBE2K TUBB6 MRPS5 RBBP4 MRPL13 HNRNPU PEDS1 MRPL27 GLRX3 ENAH MRPL22 CADM1 HNRNPH3 PXDN TRAFD1 NME2 CDC40 CCL26 RPL38 ABRAXAS2 NFE2L2 HK1 GGCX H2AZ2 LIG1 ZYX GSN RLIG1 GALNT3 PTGR1 RPP30 APIP HMGN5 SMIM24 HSD17B10 SMIM13 POLR2C SEC61A1 HNRNPDL PRPS1 TMEM135 SRSF5 EMILIN2 ACAT1 RPL27 DDX1 HIBCH EEF1D TFDP2 B4GALT1 RSL24D1 ARID3A EEF1G UTP11 EDEM2 B4GALT3 MYO1D NUP62 IK DLD LIMA1 SMDT1 RALGPS2 ZNRF1 ITGB5 PRSS12 NES PACSIN2 PITPNB NAGA TXNDC16 GTPBP10 DCDC2 RND3 CENPX ELF3 RAB25 IL18BP FXYD4 EVI2B RPA3 RTRAF S100A2 CA4 TP53INP1 MFSD2A DYNC2I2 BCKDHB SACK1D PMP22 MYO1B PABPN1 PPIF UBAP2 RPS26 ABCC5 IL18 HDDC2 GALNT1 KRT5 NDC80 POLR2H RAC1 ARHGAP15 ATP5PF SEPTIN6 ACLY RPS7 LIG3 CLDN10 COMTD1 ISYNA1 SAE1 ERICH2 ERCC6L JUND CCN2 CGA LPO SNX2 NDE1 KLHDC2 CCN1 DRAM1 HOOK1 ATF3 ARHGDIB SNRPN RBP4 LIX1 WWC3 FLT3 LGALS4 CACYBP SSBP1 ESCO2 KIF2C DEGS1 ZBTB9 SUCO IDI1 EXOSC7 CDC42SE2 MYL12B TENT2 MTDH MMP2 RPS4X HDLBP TMED4 PREP C18orf21 RNF181 THEM4 DNAJC19 TMEM150A BZW2 MAPRE2 TEAD2 SARS1 CSKMT LUC7L TIPRL GATA3 APEX1 CARD19 RPL11 AKR1A1 SLC35B1 ABHD12 SLC5A6 CFL2 GMPPA PCBP2 SEC61B CYP2S1 ANO5 MORN3 MPV17L2 TRPT1 SLC35B2 USP8 PCBD1 SCARB2 CD81 MT-CYB CRABP1 ERBIN ILF3 MYO6 LRRC66 HSPH1 PSMA5 ITGB1 DERL2 RENBP DSTN ATP6V0B RPLP0 DNAJC9 MCM7 ZIC2 DLAT MTTP MARCKSL1 NDUFAF2 SEC24A GKAP1 TUBA1B SLC7A8 PDCD10 RBM8A SLPI GARS1 RPS3A RSPO3 TPI1 DCAF13 IMPDH2 CAT RAB11A COPG1 RCN2 SH3BGRL2 NOL7 GALM MRPS33 ZBED5 CA14 LGALS1 ALPL BRI3BP PXK TP53 TFRC U2AF1L4 TSC22D2 NDRG1 LRP2 CCNT2 CD9 SNX8 IRX3 DNAJC5 MTHFD1L CDC16 SF3B1 SEC11C PTTG1IP2 LSM4 RABGEF1 LAP3 AFDN MRPL12 PRDX4 TMBIM6 SFPQ DLGAP5 ANP32E PIM3 ATP1B1 ARMC1 HDIP1 MYEF2 SEC61G P3H4 TTF2 IFT81 COPS3 PAICS GUCA2A SLK VKORC1 TXNDC12 PIN4 PGCKA1 SNAPC1 AQP3 MSH6 FN1 ATP5F1D PBK SLF2 UBE2Q1 CALR PRDX2 BAD WDR45 PPM1K FXYD5 SNX27 C1orf54 HYLS1 PFKFB4 NEDD4L ALDH1L2 IFI30 CYBA DPEP1 MLLT10 ARFGAP3 LSM7 CLIC1 RBBP7 OTC LEPROTL1 TMEM86A CCDC126 APOA2 DUT EXOSC4 TARDBP MT3 XRN2 LY6E TACC2 B4GALT5 JUN NDUFB11 UTP20 AGPAT5 TBC1D4 SOAT1 PSMB3 PTMA NANOS3 RNASEH2A VCP HCCS G3BP2 SRM CYB5B S100A16 GADD45A IVD LTA4H MYL7 SEC63 AHCY INO80D SGMS1 SRSF7 RRBP1 CORO1C PPIB METTL27 FADS1 TMUB1 RUVBL1 HDAC1 SUZ12 COTL1 MANBA TGM1 TMEM139 FABP5 PRXL2A MTUS1 CMC2 CCDC28A CNOT10 ACBD3 PIMREG RASSF8 KIF21A SLC34A2 LRRC1 BSG GRPEL1 GPD2 GCH1 FLRT3 CHRAC1 CHST1 RACK1 SLC41A2 FRG1 SBDS SNX17 NCAPG DDIT4L GGT5 INPP4A SCP2 MOV10 SHISA5 S100A10 NDUFB10 TUBB4B RBMXL1 NDUFAB1 CALM3 EIF4A3 SNRNP200 APOE GPAT3 MYDGF CD48 UBXN7 RAB3IL1 NDUFA8 DCBLD1 ANO6 CDH13 CCDC68 EIF1B GEMIN7 WARS1 VPS26A FSTL1 PLAAT1 WASL CTSH RPP25L PFKL DDIAS APOBEC1 MGAT4A RRAD COL15A1 HIPK3 IL6 AGPAT2 CDYL SEC11A FKBP4 EHD4 RHOC PTBP1 RABEP1 TIMM8A BRD8 P3H1 AP2B1 SNX9 SENP2 MGST3 PYGL PARP1 COPS5 TRPM7 DPCD SNRPD2 B3GNT2 NUTF2 EBNA1BP2 GSR SNX3 ENY2 PTN SLC35F6 LDLR LACTB2 MLLT11 EAPP DUSP11 TMEM59L TAF10 ITM2C IFT20 SERPINH1 CLIP1 DDX19A ARAF MBTPS1 POLR2E SSB ALDOA HDGFL3 NDUFS4 NMT1 FADS3 IL6R CASP6 H2BC11 HSD17B11 TMEM125 GPANK1 TSKU MKLN1 SYNE2 EIF3B FBLIM1 HMBOX1 PRKACB GTSE1 VSNL1 PSMB5 ZFP36L1 TXN2 NPAS2 ECHS1 SNX10 GM2A UBA2 IQGAP2 DNASE2 MPG FEZ1 SEPTIN11 TUFM GCNT3 RIF1 ADAMTS1 TP53BP1 SMIM26 HGH1 ATP1A1 LRRC59 KDELR2 ZFAND5 NARS1 PALS1 PSMC4 RPS2 PLIN2 WDR82 STK17A DPYS DBI BMP4 RIMKLB SELENOS TUT7 PLSCR4 NDFIP2 CPSF2 CAPG CHCHD1 CCPG1 SYCP3 DNAJC15 ZMAT5 RARS1 AP3D1 OARD1 CENPC PPP4C TMEM11 IGF2R RPL10 PSME1 GAB1 USP48 ELOA EFR3A BDP1 ELOC LCOR CLINT1 ENPEP KIF5C FBL CNDP2 PC SACK1B CMTM6 PLS1 KLF4 RRP15 CCDC70 SMARCA5 PIAS2 UBE2V2 MRPS15 SPRING1 DDX24 ITGA5 LAMA1 LIN28B MKI67 PUF60 CXADR CCDC124 FMO5 PPP1CC BUD31 PDZK1 LIPA SDHB SPRYD7 RPL23 PRXL2B PSIP1 SCEL JUP NDUFB9 TINAG IGF2BP3 NHERF1 ATXN7L3B GCAT PKP2 DPF2 DNAJC3 TFPI2 MYO3B RAN CNRIP1 GPM6A PTPRZ1 SNX24 ZMYM1 PLIN3 CEBPD PSMG4 TDRKH LUC7L3 GLIPR2 MDH1 DAB2 SCD5 MVB12A ANLN RPS21 YWHAB FNTA NGEF MYL4 NAA20 LAPTM4A NME7 UCHL5 TMEM98 CDC42EP2 MLF2 COX14 SPIC SNRPB2 DCPH1 DCTPP1 NEFL SOX17 TMEM164 CDC25C JAK1 CNOT1 MRPL50 CILK1 MSMO1 ERLIN1 CHEK2 CYC1 HERPUD1 ANAPC16 GCNT1 BCAS3 HEBP2 SLC61A1 CLTA SPCS3 RTN3 DNAJB6 SNX4 LGALS3BP CHCHD7 ANKRD49 HSD17B1 BRCA2 MYL9 RAB15 WLS PPIP5K2 H1-4 MME SLC30A5 BCAP31 VTA1 PRDX5 AGTRAP HIF1A LAMB1 SH3BP4 PLEKHA1 GTF2H5 GLIPR1 ACTG1 JAKMIP2 NAE1 AHNAK VIM CHD1L TMEM37 VAMP5 NT5C DCK NME6 GOLGB1 MIA3 KAT7 AZIN1 S100A3 CNOT2 NDUFA6 PET117 CRIPT PITHD1 TAF1D PSMD8 INHA ZIM3 ZSWIM7 GOT2 ETHE1 CTSZ SGPP1 RCN3 ANAPC10 AFAP1L2 AP1B1 MTSS1 SCARB1 PXMP2 RPL34 CHD7 HINT2 SYF2 MRPL34 RSRC2 COX17 PTPRC KDELR3 UPP1 ARL3 LSM8 RNH1 PANK3 NEDD9 TAF11 RNF187 DNAJB9 SLX9 DERL1 ACTG2 TGS1 SNRPC MTHFD2 POLR3F CYP51A1 F11R DHRS7 GADD45GIP1 PHAX IL13RA1 AK7 DCP2 RFC1 PPP2CA ERAS PLOD2 FGF17 CCDC186 POLB SNAP25 FAM234B COIL PABPC1 CENPE SCAND1 MBIP IL6ST KLB ADAM9 PSME2 DHX9 CALM2 C11orf71 C6orf58 IGFBP4 CAAP1 KNSTRN NUCB2 NOSTRIN IMP4 ZNF326 GSPT1 BEX4 DNAH11 LMBRD1 ZNF394 MAPK8 CLDN4 PYCR3 KDM2A ZFAND2A SLCO4C1 STK4 SFRP1 DDX39B PPME1 SYNGR2 CENPW DOT1L DPYSL2 METRNL ETV5 SORD PDE6C SSR3 ERGIC3 UQCC2 SRPK1 DSG2 NOP16 TFAP2A KLF6 SSR2 NSDHL PUS7 BTK CHGA TMEM9B NANOG STAG2 CNKSR2 MRPS14 RPF1 REST RPS27L ZNF350 CD74 PCGF1 MLH1 TMEM50B HNRNPD CDK2AP1 PHLDA1 ATP6V0D1 PCCA DNAJB1 LGALS3 CCND1 TAOK3 KIF15 CRYZ N4BP2L2 ARIH2 SCAMP4 SMPDL3A RBM4 TUBG1 PHF6 TALDO1 TSPAN5 SLC39A2 MORC3 COMMD1 STMN2 TMEM120A TRMT44 KITLG CRYBG2 ZNF706 WDR47 PPP2R2A CETN3 PIGU ARLN TOMM34 CCDC47 GPX8 UAP1 BBX BLOC1S2 SLC1A3 OAZ1 PDXK NEU1 TCF7L2 TMEM14C U2SURP TET1 RPS8 PPM1G ZFP42 GABPA FOXA2 DYNC2I1 PNRC1 TSLIG2 ACAA2 SFN PSMA6 SERPINE2 ARRDC3 RPS18 NRBP1 ADAMTSL5 KIF4A ARHGAP18 FDFT1 ATP23 KIT CD151 TMEM88 PAIP2 MYSM1 NID1 SCCPDH XRCC5 CSRP2 CCDC59 PRSS23 CRYL1 CUEDC2 TMEM106C HACD2 EZR ANKH CTHRC1 ADSL COPS4 SLC39A14 CDCA7 TCP1 RAB7A TFPI NSRP1 SCAF11 ACAP1 HUS1 CYB5R4 FST SLC10A1 APOBEC3H GRP ETNPPL TDRD1 SLC39A5 PHF5A EXO5 RPL3 SLC12A6 ORMDL1 ANXA5 SPTSSA H2AC7 LSM6 TRA2B RHEB CPPED1 CAPRIN1 MGARP ACOT7 CRELD2 CEP350 DNAJC1 FKBP3 HDGF COX20 PJA2 RAP1A TMOD3 ID3 CFAP36 ZNHIT3 MARCHF3 RAD54B SEL1L MTRF1L MOSPD1 PLA2G12A CAPN2 PRRX2 SMARCE1 ERRFI1 SCNM1 SNW1 FRS2 PRMT1 PPIG MCM6 PTGES3 CLPTM1L DONSON ASRGL1 PRC1 ARPC2 HBEGF ACACB ZFP36 PWWP2A TRIM13 ARL1 PTCH1 FZD3 SH3GLB1 PSMA1 NDUFAF3 COMT GNB1 FHL2 FGFR1 PITX2 API5 EIF4A1 B3GAT3 TBX6 TRAM1 ELMO1 STX7 ADAM10 PCF11 TXN NET1 SUPT6H NF2 ARRDC1 PAFAH1B3 MRPL21 IFITM5 NCBP2 ATP6V1C1 SLC7A7 AP2S1 ENTPD4 ADIPOR1 METTL13 NME4 PDCD4 STAT1 RBM48 SDF2L1 EIF1 FABP7 S100A13 ANO10 CBY1 ACSS2 CCT7 GABRA4 LRRC8A TOMM70 KRT7 NFE2L3 UBL5 SLC2A1 COX4I1 ITGA6 SEC14L1 IGFBP2 COX7B2 AS3MT PDGFRA MYOM1 ATP6V0D2 ALDH7A1 ME1 PLAU OTX2 ELOVL7 TNFRSF21 GABARAPL2 ITPRID2 MYL6B CHCHD10 TXNDC5 GPX1 NUP93 ORC6 PLA2G15 SMARCA2 KIF23 UMPS FNDC3B HSP90B1 TPRG1 ZNF644 YEATS4 PSMB4 ELF2 BRCA1 SLC35G1 HERC5 WBP2 ELF1 G3BP1 CTSV ATP2A2 COL4A2 SRSF2 ORC1 SHISA2 ATXN10 ID1 TNNC1 SPP1 M6PR JMJD1C DDX3X NAA38 NAA15 RREB1 LIN7C ABRACL BEX5 CHURC1 CLDN6 POMP ANXA1 MACROH2A2 H2AJ FASN SRI NASP ACSL3 PRPSAP1 SLC9A3 NOP56 SLC35A3 LOXL2 ZNF462 SPTBN1 SPART COA5 PLPBP NT5C3B ATP1B3 PGPEP1L CHD9 CAMSAP3 CIRSR ROCK2 CDKN2D PFKP EIF3H TM9SF2 RND2 RSRC1 MYLIP RAB1A PTPN18 TAPBP AUP1 BASP1 CTSL H2BC15 NDUFB1 UGCG SIPA1L1 BCAM DNASE1L3 UQCC5 GMPS PIK3C2A QSER1 SRSF1 PCBP4 RPL37A ARPC5 FKBP5 PTGS2 SCPEP1 RMI2 SLC3A2 STT3B POLR2J2 KLHL24 PLOD1 SLC13A4 AHCYL2 SGPL1 SELENOT MYC ADH5 MPZL2 DDX42 TAX1BP1 EIF3I ATP5PD SLC1A5 HBP1 OSTF1 RADX KRTCAP2 SMPD1 SHMT2 SLC2A8 CACHD1 CHI3L2 RPL17-C18orf32 ZNHIT1 PDAP1 PIP4K2A GNG5 SLMAP ACTR3 NRM ZDHHC9 RTF1 MED4 CST6 MRPL39 RAB7B COX7A1 SLC44A4 MGST1 FXR1 MPPE1 EPS8L1 MICALL2 OPTN EIF1AX GPRC5C ORC2 IDE FNDC3A VMP1 GOT1 MTA3 SERP1 CTNND1 TMED9 MYH10 FIS1 USP6NL THAP5 PPP1R14A MYCBP2 SCAMP3 MAGED1 ZNF570 RNASEK DGKA TMX1 MAPK14 SUPT16H FAM241B PGK1 GPC4 UGT1A1 TSPAN2 ATP6V1A ENOPH1 STAT3 SKIL SLC66A1 MESP1 MAGOH LIMK2 TMCO1 GLA ZAP70 LCK RPN2 PRSS35 BCL10 PGP PON2 ACO2 RHOV DNAJC13 USP9X DTYMK ASPSCR1 S100A5 SIGIRR POLR1H TNFRSF11B GPX4 ALDOC TNRC6A KIF5B TEFM PDCD6 GTF2A1L GMNN EIF5B ATG5 CTSC APOO REEP5 TSPAN6 QDPR POU5F1 KDELR1 CD99 DZIP1 POLR1F GSTM3 ARL6IP4 PSMA4 TPM4 CARHSP1 CNIH4 SIKE1 VEGFA LIMS1 SMU1 POLR2I MGST2 FAM120A ASCL2 COPS9 GCC2 ACOX1 DDIT3 HNF1B SUB1 SH3BGRL ASNS NDUFB7 CALD1 RIOK3 KDM4A CETN2 FILIP1L SYNGR1 TMEM70 MRPL47 FUOM FERMT2 ZC3H10 SPARC FRMD4A UBE2E1 RPS9 CALML5 AMIGO2 ECPAS AGFG1 SLC39A8 P4HA2 CCNI POLA1 EMC2 BCAS2 XTBD1 FXYD6 SLC7A3 WTIP IDH3B VAT1 SWAP70 QPRT ZNF382 PCED1B KGD4 VBP1 CAMLG ITM2B NDUFS3 PPFIBP2 PSMA2 NBR1 TRPV5 BRD2 HMOX2 DDX52 APOC4 LARP1 SNX18 CAMKV SENP6 STX12 THOC3 BRWD1 S100A14 CITED1 PRDX3 KIFBP P4HA1 UBE2E3 FAAP24 SYNJ2BP ITPKB HAND1 ACO1 TKT DNMT3A EIF2S1 DEGS2 IDH3A NREP TKTL1 MED27 RHOA NID2 GNG2 RPS6KB1 SPAG9 CDK2AP2 ARHGDIA ALAD SUMO3 DOCK9 TUBA4A TSPAN13 GRHL1 KRTCAP3 LAMC1 PHC1 CLCN2 KTN1 TOB1 ALDH6A1 CBLL1 NUFIP2 EIF3K ARMCX2 CCT2 SEC31A STEAP3 MIX23 AGPAT3 ALDH3B2 BBLN CCDC167 ZNF614 SERINC2 RPL32 ACTB OGT SELENOP SKAP1 CDH2 SAMHD1 SQSTM1 PALLD KIAA1143 PFDN5 LRRC3 ERICH5 ARF5 EEF1A1 FAM162A EPCAM ZNF280B POLR2L EDF1 MESD SAT1 XPO1 ACTN4 PROS1 BMP2 MOSPD3 USP45 SLC31A1 IDH1 MEF2A GNPTAB GJB5 TMBIM1 PQBP1 LAMP2 SUCLA2 SIRT1 RNF168 KIAA1191 VAPA OSGEP TMEM50A CTNS ARG2 ERG28 YES1 UQCRFS1 UBE2S IPO7 LRPAP1 CPEB4 GTSF1 PRPS2 RPL14 HELLS CZIB RBM23 CITED2 OSBPL9 AK6 CKB C11orf58 SHTN1 FDPS GINS2 INPP5F TCF7L1 PDHX ELOVL6 RIN2 LITAF BRIX1 TUFT1 PLEKHF2 MARVELD2 TPM3 TMEM243 EML4 SHOC2 HAMP SLC44A2 KDR SINHCAF NAP1L4 ATG4D BKGD ISCA2 SERPINF2 PODXL POLR3K LARP7 CDK5RAP2 RPL28 CEP170B NOP10 SEC24D FAM167B TCEA1 ECT2 PRKCG CD2AP SET TMEM165 UTP23 SLC7A4 HKDC1 CCT4 SLC39A10 SCIN PRSS8 MYBL2 RHPN2 SS18 TAF9 RPS10 NDUFV2 FNBP4 DSP ABCC2 DDX5 RPL22 NUPR2 PSMA3 GNG11 DPPA3 IDH2 RPL19 NDUFB6 CMTM8 MT-ND1 CALB1 TYW3 HNRNPK UROD LYN PCSK1N MICOS13 BOLA3 PHLDB2 COL11A1 SSR4 EEA1 MACROH2A1 LSM2 MRPS25 TRMT10C GATA4 CLSPN CIAPIN1 NCLN IHH SMCO4 EMC8 ACOT8 DCTN6 WDR1 ARL6IP5 ASXL2 SNRPF SNRPA1 UCHL1 USP44 CHEK1 MOGAT1 JARID2 PTPN6 A2M FKBP10 UBA52 STARD10 PFDN6 SQLE KLF10 SUMO2 ZMYND8 NCOA3 MYO10 SPNS1 TMA16 UBFD1 GATA2 SMS PMPCB TNFRSF12A PNN GCA BAMBI STOM MCUB RAB34 TM9SF3 IER3 GTPBP4 GPI FAM107B ZNF569 C1QBP COL4A1 CDH3 CDCA7L UGDH P4HB ISCA1 FETUB ANAPC5 POLR2G RPL18 AGRN PSMC3 DUSP1 MAGI3 ST6GALNAC1 SPINT2 BMPR2 TMCC3 PPP2R1B ESRRB ATP6V0A4 NACA ADD3 HYOU1 ESCO1 MKKS ZCWPW1 AKAP12 SLC29A2 UBE2G1 CCDC86 CD47 HDAC2 IGSF3 PDZD11 STEEP1 OSBPL1A SKP1 PLEKHB2 MBOAT7 TEX12 PSMG2 CTNNB1 ALDH18A1 ADIPOR2 RSPH1 CLTC BEX3 CPT1A RABAC1 SDAD1 LMNA EIF3E OSTM1 SUGT1 DDX6 GNPDA1 ANKRD12 ZNHIT6 PLS3 ATP6V1G3 MGME1 FOSB MYO1C HGS TMEM214 CKS2 WNT6 MSH3 SNRNP25 CRABP2 ARL4D DNMT3B BCAS4 APOA1 PRKD2 NNAT CDC42 JAM2 DBNL G6PC3 DGUOK RBM47 CNP MRPS23 KRT8 OXT GUF1 ANP32B GAPDH MPP1 PAFAH1B1 PTGIS MCOLN2 CENPI SLC29A1 SLC16A9 ECI2 FAT1 ZCCHC8 MIEN1 C21orf91 MT1B ZNF215 TIMM44 PGD PKIB ATP5F1C RARG SMC1A UQCRQ SCD UQCR10 HNRNPAB SLCO5A1 FURIN LASP1 DSG3 UBB SMC3 UPF2 LRRFIP1 LMO7 GOSR1 FGFR4 NAA30 RALA COL18A1 MSANTD4 POLR2A WDR45B ARFGEF2 EMG1 KRT19 IVNS1ABP FLNB DNAJC25 UBC TIMM23B CCNL1 CDH26 NRAS SLC25A5 NDUFV3 OAT GHITM SEPTIN3 F2 HMGCS1 HLTF SRBD1 KMT2C PRKAR1A RPL7A HIBADH CD320 CDH1 COA3 NCOA1 LAMP1 BCO2 GTF2H1 KRT18 PTRHD1 PNISR PTGES PLEKHA4 RRAGD LMAN1 WNT11 DUSP14 SLC38A6 MRS2 ENTPD1 MT-ND2 COLGALT1 EIF4G1 ESD VSIG10L MT-ND3 AMOT HNRNPA1 MT-ATP8 TLN2 CAMSAP1 PKIA DTL PPFIA1 STOML2 SURF4 MRPS35 C1orf141 GABARAP UNC5B DDX46 CIRBP PID1 ACSF2 ILF2 TOP2A CAPZA2 HMGN1 IGFBP3 SOX15 SALL2 EIF3G ODAD3 SLU7 ANO9 PKM PLLP AURKAIP1 RAMP2 VSIG10 SLC39A4 GRHPR SOD2 RALBP1 CLIC4 SEPTIN9 PTPRF LBR GPD1L MAF1 SMNDC1 SH3YL1 GTF2I ATP6AP1 RPL36A-HNRNPH2 EHD1 RPIA PSMD2 USO1 CTSB MAP2K1 MTRES1 COX7A2L MSH2 HELB RLF MMD HSPB1 MAPRE1 ADD1 DCPS SPON1 TPM2 TERF1 STRBP ETF1 RNF145 COBLL1 TFAP2C EXPH5 EXOSC8 PFDN2 BDH2 RNF13 ABHD11 EFHD2 PAGE4 NUDC VCAN COX16 PPP2CB MIS18A SNX1 AKTIP RHEBL1 PARVA ROCK1 FXYD1 TES CLN3 ZGRF1 TIMM13 NAV2 DHRS11 RPL26 AKAP7 SDE2 MAP1B PTP4A2 NUCB1 ARL14EP PCNX4 SEPTIN7 PSMB1 SETD5 CEP55 ADAMTS3 NSD1 PHGDH ATP2B1 TRIML2 SUPT5H TBX3 ACTA2 CST3
